Paper: PMC9649434
Source: Rummagene, which extracts columns of genes from supplementary tables. Genes are given as human symbols even where the study used another organism, and not in the table's order.

Column: 41588_2022_Article_1192.nxml--Gene_s
Caption: In the main GWAS, all significant variants were autosomal, except rs5904**1**  New SNP associations with dyslexia, including gene-based results, eQTL status, expression in brain and validation in three independent cohorts (GenLang Consortium, CRS and NeuroDys)KCNN3, PMVKACVR2ARFTN2CADM2PPP2R3AATXN1, STMND1POU6F2AUTS2CALN1PPP2R1BTANC2TMEM257, CXorf51BbTMEM182TBC1D5PCGF6CDK8, WASF3C1orf87BABAM2PEX5L, TTC14MITFSGCDCCDC171CRTAC1, R3HCC1LKCNA4, FSHBGMFG, SAMD4BDNMT3B
Genes (18): ACVR2A, AUTS2, BABAM2, C1orf87, CADM2, CALN1, CCDC171, DNMT3B, MITF, PCGF6, POU6F2, PPP2R1B, PPP2R3A, RFTN2, SGCD, TANC2, TBC1D5, TMEM182

Column: 41588_2022_1192_MOESM4_ESM.xlsx-Supplementary_Table_2-Unnamed_10
Caption: The full dataset included 5**1**  Supplementary Tables 1–27
Genes (90): ABHD17C, ACAD10, ACE, ACVR2A, ATXN2, AUTS2, B3GAT1, BABAM2, BCL11B, BNIP1, BRAP, CADM2, CCDC171, CDK12, CEP85L, COG5, CRAT, CSE1L, CUX2, DDX27, DIAPH3, DNMT3B, DOLPP1, ERBB2, ESRRG, FBXL20, FHIP1A, FOXO3, GATB, GGNBP2, GOT2, HTT, IER5L, INA, INTS10, ITGAV, KMT2E, LOXL4, LPL, LPP, MAPKAPK5, MAPRE1, MED1, MITF, MRAS, MSANTD1, MSL2, MYBPHL, MYO19, NEUROD2, NME9, NMT1, PCCB, PGAP3, PLCL1, PLN, PMFBP1, PNMT, PPP1R1B, PPP2R3A, PTPA, PTPN11, RPS6KB1, SATB2, SCAF1, SEMA3F, SETDB2, SH2B3, SLC35F1, SLC38A3, SNTB2, SORT1, SPATA7, SRPK2, SSBP3, STAG1, STARD3, STAU1, STRN, SYPL2, TANC2, TBC1D5, TMEM131, TRAFD1, TUBD1, VANGL2, WASF3, ZFHX3, ZNFX1, ZNHIT3

Column: 41588_2022_1192_MOESM4_ESM.xlsx-Supplementary_Table_9-Unnamed_1
Caption: The full dataset included 5**1**  Supplementary Tables 1–27
Genes (437): AATF, ACAD10, ACADS, ACE, ACP7, ADAM15, ADAR, AHCYL1, ALDH2, ALG9, AMIGO1, AMIGO3, AMPD2, AMT, ANKRD44, APEH, ARFGEF2, ARL14EP, ARL5C, AS3MT, ASB6, ASXL1, ATP5MK, ATXN1, ATXN2, ATXN7L2, AUTS2, AVPI1, BABAM2, BCAP29, BCL11B, BCO2, BOLL, BORCS7, BPIFA1, BPIFA2, BPIFA3, BPIFB2, BPIFB3, BPIFB4, BPIFB6, BRAP, BTG4, C11orf52, C12orf43, C1orf87, C20orf203, C2orf69, C3orf18, C9orf50, CABP1, CACNA2D2, CACNB1, CADM2, CALHM1, CALHM2, CALHM3, CALN1, CAMKK2, CAMKV, CAP2, CBLL1, CCDC121, CCDC171, CCDC39, CCDC47, CCDC85C, CCER2, CCL18, CCL3, CCL3L1, CCL4, CCL4L2, CCNK, CDHR4, CDK12, CDK8, CELSR2, CFAP276, CFAP68, CHRNB2, CISH, CKS1B, CLC, CLK2, CNNM2, COG5, COMMD7, COQ10B, COQ5, COX6A1, CRAT, CRTAC1, CRYAB, CSE1L, CSF1, CSF3, CSH2, CUX2, CYB561, CYB561D1, CYB561D2, CYP17A1, CYP2J2, CYP46A1, DCAF7, DCST1, DCST2, DDX27, DDX42, DHRS11, DIXDC1, DLAT, DLL3, DNAJC19, DNMT3B, DOLK, DOLPP1, DPM3, DUS4L, DYNLL1, DYRK1B, EFCAB8, EFNA1, EFNA3, EFNA4, EID2, EID2B, ELAPOR1, EML1, ENDOG, ENTREP3, EPS8L3, ERBB2, ESRRG, FAM216A, FBXL20, FBXO17, FBXO27, FDPS, FDXACB1, FGF18, FHIP1A, FLAD1, FOSL2, FRMD4B, FSHB, FTCDNL1, FTSJ3, FXR1, GATB, GATC, GBA1, GCN1, GGNBP2, GH2, GMFG, GMPPB, GNAI2, GNAI3, GNAT1, GNAT2, GOLGA7B, GPN1, GPN3, GPR12, GPR22, GPR61, GRB7, GSDMA, GSDMB, GSTM1, GSTM2, GSTM3, GSTM4, GSTM5, HBP1, HCN3, HEMK1, HHIPL1, HNF1A, HNRNPL, HOATZ, HOOK1, HPS1, HSPB2, HSPD1, HSPE1, HSPE1-MOB4, HYAL1, HYAL2, HYAL3, IER5L, IFNL1, IFNL2, IFNL3, IFRD2, IKZF3, IL18, IL18RAP, INA, INKA1, IP6K1, KCNA4, KCNB1, KCNH6, KCNN3, KIF3B, KLHDC8B, KRTCAP2, KRTCAP3, KYAT1, LAYN, LENEP, LEUTX, LGALS13, LGALS14, LGALS16, LHX1, LIMD2, LOXL4, LRFN1, LRRC3C, LRRC8A, LSMEM2, MAP3K3, MAPKAPK3, MAPKAPK5, MAPRE1, MARS2, MARVELD1, MED1, MED24, MED29, MIEN1, MIGA2, MITF, MLEC, MOB4, MON1A, MORN4, MPPED2, MRM1, MRPL33, MRPS12, MSI1, MSL2, MST1, MST1R, MTX1, MUC1, MYBPHL, MYO19, NAA25, NAA80, NCCRP1, NEURL1, NEUROD2, NFKBIB, NKAPD1, NOL4L, NPM1, NPRL2, NR1D1, NRBP1, NT5C2, NTMT1, NUP188, OASL, ORMDL3, P2RX4, PAF1, PAK4, PBXIP1, PCCB, PCGF6, PDCD11, PEX5L, PGAP3, PHETA1, PHYHD1, PI4K2A, PIGW, PIH1D2, PIK3CG, PKLR, PKN3, PLA2G1B, PLB1, PLCL1, PLEKHG2, PLET1, PLXDC1, PMVK, PNMT, POM121, POP5, POU2AF1, POU2AF3, POU6F2, PPP1R1B, PPP1R2B, PPP2R1B, PPP2R3A, PREX1, PRKAB1, PRKAR2B, PRRX2, PRSS48, PSIP1, PSMA5, PSMC5, PSMD3, PSRC1, PTGIS, PTPA, PTS, PXN, PYGO2, PYROXD2, R3HCC1L, RALA, RASSF1, RBKS, RBM24, RBM5, RBM6, RFTN2, RINL, RNF10, RNF123, RNF6, RPEL1, RPL19, RPLP0, RPS16, RPS3A, RUSC1, SAMD4B, SARS2, SATB2, SCAMP3, SDHD, SELENOV, SEMA3B, SEMA3F, SET, SETD3, SF3B1, SFRP5, SGCD, SH2B3, SH3D19, SH3GLB2, SHC1, SHE, SHISA2, SIK2, SIRT2, SIRT4, SLC26A3, SLC26A4, SLC38A3, SLC4A1AP, SLC50A1, SLC67A2, SLC9A2, SLC9A4, SLITRK2, SMARCD2, SMIM23, SNAPC3, SNX17, SORT1, SPOUT1, SPPL3, SRSF9, STAC2, STARD3, STAU1, STMND1, STRADA, STRIP1, SUN5, SUPT5H, SUPT7L, SYCN, SYPL2, TACO1, TAF13, TAF5, TANC2, TBC1D13, TBC1D3B, TBC1D3F, TBC1D3G, TBC1D3H, TBC1D3I, TBC1D5, TCAP, TCTN1, TDRD10, TEX12, THBS3, THRA, TIMM50, TIMM8B, TLX3, TMEM115, TMEM116, TMEM167B, TMEM182, TRAFD1, TRAIP, TRIAP1, TRIM46, TTC14, TTC39B, TUSC2, UBA7, UBE2Q1, UNC119B, USH2A, VPS29, VPS41, WASF3, WDR47, YAE1, ZBTB7B, ZDHHC12, ZER1, ZFP36, ZFYVE27, ZMYND10, ZNFX1, ZNHIT3, ZPBP2

Column: 41588_2022_1192_MOESM4_ESM.xlsx-Supplementary_Table_10-Unnamed_1
Caption: The full dataset included 5**1**  Supplementary Tables 1–27
Genes (24): AUTS2, BABAM2, C1orf87, CADM2, CALN1, CCDC171, COG5, CYB561D1, DNMT3B, ESRRG, FHIP1A, MITF, NEUROD2, PMVK, POU6F2, PPP2R3A, R3HCC1L, RFTN2, SATB2, SEMA3F, SGCD, SH2B3, STMND1, TBC1D5

Column: 41588_2022_1192_MOESM4_ESM.xlsx-Supplementary_Table_11-Supplementary_Table_11
Caption: The full dataset included 5**1**  Supplementary Tables 1–27
Genes (130): ACSL6, AKAP9, AMIGO1, AMT, ARFGEF2, ARL14EP, ARPC5L, ASXL1, ATP5MK, ATXN7L2, AUTS2, B3GAT1, BNIP1, BOLL, CADM2, CCDC171, CCSER1, CDHR4, CDK12, CHST9, CILP2, COMMD7, COQ10B, CRAT, CREBRF, CRYAB, CSE1L, CUX2, CYB561D1, CYP51A1, DDX27, DHRS11, DIXDC1, DLAT, DNMT3B, DOLPP1, DZIP1, EFCAB8, ERBB2, ESRRG, FAM120A, FBXL20, FHIP1A, FNIP1, FSHB, GATB, GGNBP2, GMFG, GPC6, GPR22, HBP1, HEATR5B, HSPD1, HSPE1, IER5L, INA, IRF3, KIF3B, LRRD1, MAP1LC3B, MAPRE1, MED1, MITF, MOB4, MRM1, MSANTD4, MSL2, MTSS2, MYBPHL, MYO19, NDUFA13, NKAPD1, NPM1, NRXN1, PBXIP1, PCCB, PCGF6, PDE1C, PGAP3, PHF2, PIGW, PIH1D2, PLCH2, PLCL1, POU6F2, PPP2R3A, PRKAR2B, PRKCE, PRMT1, PSMA5, PTPA, R3HCC1L, RBFOX1, RFTN2, RNF123, RPS6KB1, SAMD4B, SCAF1, SCN5A, SETDB2, SF3B1, SIK2, SKOR2, SLC35G2, SLC67A2, SNF8, SNX29, SORT1, SPATA7, SRPK2, STAG1, STAU1, SYPL2, TAF5, TANC2, TBC1D5, TCTA, TM9SF4, TMEM131, TMEM182, TRAIP, TUSC3, UNC5D, WASF3, WDR38, YJEFN3, ZNF711, ZNFX1, ZNHIT3, ZPBP2

Column: 41588_2022_1192_MOESM4_ESM.xlsx-Supplementary_Table_12-Supplementary_Table_12
Caption: The full dataset included 5**1**  Supplementary Tables 1–27
Genes (129): AKAP9, ALG9, AMIGO1, AMT, ARFGEF2, ARL14EP, ASXL1, ATP5MK, ATXN2, ATXN7L2, AUTS2, B3GAT1, BABAM2, BOLL, C11orf52, C1orf87, CADM2, CALN1, CCDC171, CDHR4, CDK12, CHST9, CILP2, COG5, COMMD7, COQ10B, CRAT, CRTAC1, CRYAB, CSE1L, CUX2, CYB561D1, CYP51A1, DDX27, DHRS11, DIXDC1, DLAT, DNMT3B, DOLPP1, ERBB2, ESRRG, FBXL20, FDXACB1, FHIP1A, FSHB, GATB, GGNBP2, GMFG, GPR22, HBP1, HEATR5B, HSPB2, HSPD1, HSPE1, HSPE1-MOB4, IER5L, INA, KIF3B, LOXL4, LRRD1, MAPRE1, MED1, MITF, MOB4, MPPED2, MRAS, MRM1, MSL2, MST1, MYBPHL, MYO19, NDUFA13, NKAPD1, NOL4L, NPM1, NRXN1, PANX2, PBXIP1, PCCB, PCGF6, PGAP3, PHF11, PIGW, PIH1D2, PLAGL2, PLCL1, POU6F2, PPP1R1B, PPP2R1B, PPP2R3A, PRKAR2B, PSMA5, PTPA, R3HCC1L, RBFOX1, RFTN2, RNF123, RPS6KB1, SAMD4B, SCAF1, SDHD, SEMA3F, SETDB2, SF3B1, SGCD, SH2B3, SIK2, SLC35G2, SLC67A2, SORT1, SRPK2, STAG1, STAU1, SYPL2, TAF5, TANC2, TBC1D5, TCAP, TCTA, TM9SF4, TMEM131, TMEM182, TRAIP, TSSK6, WASF3, YJEFN3, ZNFX1, ZNHIT3, ZPBP2

Column: 41588_2022_1192_MOESM4_ESM.xlsx-Supplementary_Table_15-Supplementary_Table_15
Caption: The full dataset included 5**1**  Supplementary Tables 1–27
Genes (89): AKAP9, ALG9, AMT, ARL14EP, ASXL1, ATP5MK, ATXN2, ATXN7L2, B3GAT1, BOLL, C11orf52, CDHR4, CDK12, CHST9, CILP2, COMMD7, COQ10B, CRAT, CRYAB, CSE1L, CUX2, CYP51A1, DDX27, DIXDC1, DLAT, DOLPP1, EFCAB8, ERBB2, FBXL20, FDXACB1, GATB, GPR22, HBP1, HEATR5B, HSPB2, HSPD1, HSPE1, INA, KIF3B, LOXL4, LRRD1, MAPRE1, MED1, MOB4, MPPED2, MRAS, MSL2, MST1, MYBPHL, NDUFA13, NKAPD1, NOL4L, NRXN1, PANX2, PBXIP1, PCCB, PGAP3, PHF11, PIH1D2, PLAGL2, PLCL1, PRKAR2B, PSMA5, PTPA, RBFOX1, RNF123, RPS6KB1, SCAF1, SDHD, SETDB2, SF3B1, SIK2, SLC35G2, SLC67A2, SORT1, SRPK2, STAG1, STAU1, SYPL2, TAF5, TCAP, TCTA, TM9SF4, TMEM131, TRAIP, TSSK6, YJEFN3, ZNFX1, ZPBP2

Column: 41588_2022_1192_MOESM4_ESM.xlsx-Supplementary_Table_25-Unnamed_1
Caption: The full dataset included 5**1**  Supplementary Tables 1–27
Genes (15): ATP2C2, CMIP, CNTNAP2, CYP19A1, DCDC2, DIP2A, DNAAF4, FOXP2, KIAA0319, KIAA0319L, MCM3AP, PCNT, PRMT2, ROBO1, S100B

Column: 41588_2022_1192_MOESM4_ESM.xlsx-Supplementary_Table_26-Supplementary_Table_26
Caption: The full dataset included 5**1**  Supplementary Tables 1–27
Genes (14): CMIP, CNTNAP2, CYP19A1, DCDC2, DIP2A, DNAAF4, GCFC2, KIAA0319, KIAA0319L, MRPL19, PCNT, PRMT2, ROBO1, S100B
